Source: Rummagene, which extracts columns of genes from supplementary tables. Genes are given as human symbols even where the study used another organism, and not in the table's order.

Genes (50): NEDD4, ELP2, MEP1A, P4HTM, UQCR10, ZBTB38, RAD21, DLGAP1, CBX5, LETMD1, SGSM1, PDE10A, BAIAP2L2, GCN1, RABGGTB, EVC, RBMS1, MAP7D2, KRAS, TMEM14B, ARPP21, A2ML1, IMP4, PLCE1, RAPGEF2, ARHGEF9, TRIP10, PNPLA8, RNF187, TXNIP, JMJD1C, STRBP, FURIN, SCN5A, RAB6A, ALDH1A1, AMY1C, GAD2, ADCYAP1, TPD52, FBXO31, ENC1, ZRANB1, SLC6A8, GAS2L1, COL5A3, NCAM1, SLC4A10, ZNF580, SCAI
Column: Table_1.XLS-S1_2_AD_MS_AMPAD_Ref_Lists-Unnamed_33
Caption: or High vs. Normal were combined as the DEGs for that brain region (see **Supplementary Table 1**)  Click here for additional data file

Genes (52): A2ML1, PTPN5, ZNF789, BCL11B, GAD2, LONRF2, CENATAC, PCLO, NKTR, COX6B1, COL27A1, NUDT2, IP6K2, ZNF721, RGS4, GABRR2, USP14, NRN1, ANAPC7, EVC, CCNY, NWD1, RASGRF1, HEXIM1, AMY2A, VAPA, GDI2, HBB, STEAP3, LRP2BP, PRPH2, CCKBR, SCG2, WDR49, CPNE4, SLC19A3, RAP2A, GATM, ALDH1A1, EIF4E, DUSP6, KHDRBS1, KRT222, PREX1, PROX1, PRDX5, SNX27, SYT1, AASDH, GATAD2B, SCAMP5, CXCR4
Column: Table_1.XLS-S1_2_AD_MS_AMPAD_Ref_Lists-Unnamed_34
Caption: or High vs. Normal were combined as the DEGs for that brain region (see **Supplementary Table 1**)  Click here for additional data file

Genes (52): DLG2, SCG2, SLC25A48, KCNJ10, ADCYAP1, SYDE1, SHC3, RBPMS, SPON2, TCERG1, CBX5, RIMS2, VGF, PAPSS1, TULP4, ZBTB38, NPTX2, EPB41L3, ZDBF2, HSPA8, NCS1, HABP4, NCR3LG1, NBEA, PAAF1, PGPEP1, SECTM1, PIGL, HP1BP3, LANCL1, PPEF1, DTX1, AMY2B, MRPS30, JAK3, SSBP1, NOMO1, TUG1, DHX36, ALCAM, ARHGAP31, CADM3, UQCRFS1, ITGAX, KCNH3, COL27A1, TDRKH, ANTXR1, NR1D2, ALOX12B, PREPL, PNOC
Column: Table_1.XLS-S1_2_AD_MS_AMPAD_Ref_Lists-Unnamed_35
Caption: or High vs. Normal were combined as the DEGs for that brain region (see **Supplementary Table 1**)  Click here for additional data file

Genes (52): HSPB2, PGM2L1, SLC38A6, ZBTB38, FAM111A, IDS, OSBPL9, PPHLN1, TCERG1L, HSPA6, ISYNA1, KIF3B, YWHAZ, PHYHD1, CADM1, ZNF12, GLTP, ZFYVE9, SH3BP5, CHGB, NAPA, KCNJ10, FCGR3B, TERF2IP, TNRC6A, SLC4A2, ASPHD1, UNC79, PRDX3, CUL5, OLR1, CKMT1A, NOMO2, TGM1, DICER1, PTK6, RAB11A, NREP, FNDC3B, NCALD, BDNF, OXNAD1, G3BP2, NOXA1, RICTOR, SLC25A11, TSFM, FLRT2, NKTR, CHML, ST6GAL2, ANO3
Column: Table_1.XLS-S1_2_AD_MS_AMPAD_Ref_Lists-Unnamed_36
Caption: or High vs. Normal were combined as the DEGs for that brain region (see **Supplementary Table 1**)  Click here for additional data file

Genes (51): CASP5, ATN1, SEMA4A, FNIP2, ABHD12, CCBE1, WNT10B, COX6B1, PHF19, GABRA4, TWF1, VWA5B2, GNG12, FREM3, MANBAL, DGKI, HSPB2, CNTN1, DUSP1, C1QTNF5, NDUFA9, BDNF, MAP4K3, LONRF2, SOS1, WSB1, IMPDH2, ZNF827, SYP, PLEC, CKMT1B, NPY2R, ZRANB2, CGNL1, CPLX1, TCF4, RAB18, AHNAK, HTR3A, DCLK1, ST6GALNAC2, PPEF1, SYT1, FBL, SLIT2, PLEKHB2, PFKP, SERINC1, MAPT, NOMO3, NEFH
Column: Table_1.XLS-S1_2_AD_MS_AMPAD_Ref_Lists-Unnamed_37
Caption: or High vs. Normal were combined as the DEGs for that brain region (see **Supplementary Table 1**)  Click here for additional data file

Genes (50): TMEM106B, VGF, NCEH1, HBA2, GOLIM4, PRKCZ, IL12RB2, TRIM66, ZDHHC23, RNF43, IFT43, CAMK1D, MBNL2, MKNK1, ATP1B1, DRAM1, GATAD2B, SARNP, FAHD1, LAPTM5, SNCA, IMP4, MEPCE, SERPINA5, BRWD1, OSBPL8, OLFM3, TMCC1, PHF19, OLA1, CRNKL1, HECW2, TEAD4, UBE2H, ZFP36L1, PRPF40A, TMEM9, QKI, SLC7A4, SPP1, YWHAB, S100A6, ZNF609, MRPL33, FBLN7, TOM1L2, ACER3, SEZ6L2, INPPL1, GABRD
Column: Table_1.XLS-S1_2_AD_MS_AMPAD_Ref_Lists-Unnamed_38
Caption: or High vs. Normal were combined as the DEGs for that brain region (see **Supplementary Table 1**)  Click here for additional data file

Genes (50): FAM107A, NNT, NUDT2, SGSM1, LUC7L3, MKI67, ANKRD11, TMX1, INPPL1, RASAL2, RPH3A, SASH1, RASA2, WNT10B, SSBP1, STAG1, SSPN, PSD3, UNC5D, DDOST, CDHR5, GOLGA8B, GABARAPL1, OGDHL, TP53I3, HIGD1A, SPEN, FEZ2, KREMEN2, RASA1, RHOBTB3, PDE10A, KIF1C, SLC6A17, CCT6A, PAF1, AMY2B, TSPAN5, GIPR, TRABD2A, ANO5, MAPK1, CAPZA2, OXA1L, EFR3B, GDA, HVCN1, FANCA, ZBED6, VIPAS39
Column: Table_1.XLS-S1_2_AD_MS_AMPAD_Ref_Lists-Unnamed_39
Caption: or High vs. Normal were combined as the DEGs for that brain region (see **Supplementary Table 1**)  Click here for additional data file

Genes (48): PTPN5, SLCO3A1, MMP8, FBXO21, MRPS30, DNAJC10, TMTC2, PRPF40A, SASH1, RABGGTB, APLN, SUB1, DCTN3, RIMS1, NIPAL2, TRAP1, HSPB3, LPO, BMPR1B, PRKCE, PVALB, PDK3, NOVA1, KIF1C, VAT1, MRPL33, SST, A2M, ARHGEF40, NTM, NDUFS1, CD59, PRKCB, HNRNPD, PCDH8, TIAM1, GAB1, C2CD4C, CHURC1, DUSP4, ARIH2, UBE2V2, SUCLA2, PPP2R5E, ANTXR1, FLII, HMCN2, NFIA
Column: Table_1.XLS-S1_2_AD_MS_AMPAD_Ref_Lists-Unnamed_40
Caption: or High vs. Normal were combined as the DEGs for that brain region (see **Supplementary Table 1**)  Click here for additional data file

Genes (48): MTDH, GRIA2, ID4, DIRAS1, GNG12, CCNY, FXYD7, GIMAP6, ST6GAL2, GAS7, ANGPT1, ISYNA1, TRANK1, NELL1, SRGN, YY1, MRAP2, TAF1D, RFX3, SCIN, SSTR2, DRP2, SACS, TMEM47, YTHDF2, ARF1, SLC16A6, NUCB1, SASH1, TMEM106B, SHC3, DNAJC3, EPB41L2, RAPGEF2, CPEB4, PAAF1, SST, NCS1, WDR75, HIGD1B, CLK1, PIK3R1, DDX39A, NDUFAF4, VSNL1, SHANK2, DTNA, TBC1D24
Column: Table_1.XLS-S1_2_AD_MS_AMPAD_Ref_Lists-Unnamed_41
Caption: or High vs. Normal were combined as the DEGs for that brain region (see **Supplementary Table 1**)  Click here for additional data file

Genes (47): DNAJA4, VAPB, CITED2, ISYNA1, RASSF8, CFAP263, BRWD1, GPRIN1, PLAC8, IDS, PRSS35, OTOGL, THRB, PCM1, GAD1, KDM4B, SYT12, WDR6, CTDSP2, PIK3R1, THY1, GFAP, RCHY1, NR1D2, S100A4, CRY2, FAM124A, TRIM2, CALB1, LONRF2, DAB2IP, PCDHB7, TMEM14B, HSD11B2, NFAT5, TMED4, SLC25A37, BCAT1, SLFN12, MANBAL, SST, WDR7, TRAK2, RAP2A, KCTD12, SLIT1, RBMX
Column: Table_1.XLS-S1_2_AD_MS_AMPAD_Ref_Lists-Unnamed_42
Caption: or High vs. Normal were combined as the DEGs for that brain region (see **Supplementary Table 1**)  Click here for additional data file

Genes (48): SRSF1, RND3, KLHL5, CADM3, CCHCR1, TMBIM6, BRWD1, ATP6V1H, GEM, ROMO1, MARCO, RAB11A, TCF4, CNPY2, MAPK9, NRN1, RORB, ZNF107, COX5B, PCSK1N, DCAF16, NEDD4, SPECC1L, RFX2, GABRB3, ETNK1, ARAP1, JMJD1C, SLC5A11, NRIP1, ZNF827, LAMB2, BEX2, SVOP, WDR86, MCM6, MAN2A1, SLC25A40, DDOST, IRF2BP2, UHMK1, POLR2F, PAFAH1B3, SHISA7, SHC3, IMMT, LRRC53, ZMYND8
Column: Table_1.XLS-S1_2_AD_MS_AMPAD_Ref_Lists-Unnamed_43
Caption: or High vs. Normal were combined as the DEGs for that brain region (see **Supplementary Table 1**)  Click here for additional data file

Genes (49): AQP6, IQGAP3, CLU, CDH18, MPO, SVOP, DPYSL3, MKNK1, ZNF12, SPON2, DDX1, DDOST, ZNF215, KPNB1, ZNF540, KCNJ10, TUBB2A, CMIP, OTUD5, AGAP3, SEZ6L2, BCAP29, TULP4, RICTOR, NRIP2, POLDIP3, CNTN1, KCND2, DDA1, ZRANB1, CLDN15, SFSWAP, CPEB1, S100B, NWD1, AHNAK, SLC25A36, EIF2AK2, USP47, RGS4, NPTX2, TRAP1, BAIAP2L2, CMTM4, ADORA1, PDE4A, HSD17B1, AK3, SLC25A16
Column: Table_1.XLS-S1_2_AD_MS_AMPAD_Ref_Lists-Unnamed_44
Caption: or High vs. Normal were combined as the DEGs for that brain region (see **Supplementary Table 1**)  Click here for additional data file

Genes (48): RASGRF1, GPRC5B, CYP26B1, NCEH1, LONRF2, LUC7L2, L3MBTL1, PDPK1, MAPK1, SYDE1, GBP2, SLIT2, PGM2L1, LMTK1, RASA2, ZNF334, STAG1, MED1, NEDD8, ZNF395, TRAP1, HIGD2A, VPS36, CDH3, LYPLA1, WDR11, SCN8A, ARL8B, GRK4, MYO7B, GPR65, TRANK1, SMIM3, AMPH, CYP39A1, DAB2IP, EPC1, SLC17A7, ZBTB47, PCP4, POP4, HAPLN4, CAP2, ZMAT3, CYSTM1, HLA-DRA, TRIM4, ZNF804B
Column: Table_1.XLS-S1_2_AD_MS_AMPAD_Ref_Lists-Unnamed_45
Caption: or High vs. Normal were combined as the DEGs for that brain region (see **Supplementary Table 1**)  Click here for additional data file

Genes (47): TOMM20, SAP30L, GPRASP2, BEX5, RNF135, SUB1, KRT222, CLDN10, COPS7A, NDUFB5, IRF2BP2, KIF5A, PLXDC2, SLC1A2, TRANK1, PNMA5, PGAP1, NAP1L5, USP33, PLEKHH1, ARAP1, RBM24, ERFE, ZFP36L1, EIF2B1, STRADB, CRK, C1QB, SMAD6, AHI1, LEPR, ZSCAN18, AQP4, TMEM106B, ADORA2A, SLC25A37, SSBP1, B4GALT5, MTMR10, SEMA3F, ETNK1, TECTA, SMTN, SLC30A3, RRAGD, CNKSR2, TTF1
Column: Table_1.XLS-S1_2_AD_MS_AMPAD_Ref_Lists-Unnamed_46
Caption: or High vs. Normal were combined as the DEGs for that brain region (see **Supplementary Table 1**)  Click here for additional data file

Genes (48): CYP26A1, SUPT6H, ZNF215, NWD1, YTHDF2, KLF9, COL8A1, GAB1, CSRNP3, OGT, DNAH5, IQGAP1, SYNCRIP, NFIB, NRXN2, TJP2, DNAJC3, BEX5, PSD3, SNRPN, TMCC1, PMS2, SAMD4A, MATCAP1, CCDC136, HOOK2, FEZ2, SLC17A6, SLC4A4, UBE2V2, PCSK1, D2HGDH, PCP4, TXLNB, NKTR, ZSCAN18, PCDH8, KLK7, PREX1, CFAP263, YME1L1, MGA, COL27A1, ADCYAP1, PIK3R1, HARS2, PPIA, GALNT2
Column: Table_1.XLS-S1_2_AD_MS_AMPAD_Ref_Lists-Unnamed_47
Caption: or High vs. Normal were combined as the DEGs for that brain region (see **Supplementary Table 1**)  Click here for additional data file

Genes (46): GABBR2, DENND2A, RANBP3L, OLA1, COL24A1, TMED10, PPEF1, NTM, SHANK2, FKBP1B, RAB3B, CNDP1, SLC25A12, ANTXR2, HNRNPUL2, STAG1, SUB1, PPP1CC, ZBTB47, RNF112, AP3M2, CFAP263, FXR1, AQP11, ARK2C, ZBED6, PTMS, DHRS12, SPRED3, ZC3H12C, INO80D, SLC22A24, RNF115, SERPINA1, ADAM23, RCC1, HSPA8, TRIP10, PIN1, RAP2A, LSM4, TGFBR3L, EIF5A2, ARRDC4, ATP2B1, KRAS
Column: Table_1.XLS-S1_2_AD_MS_AMPAD_Ref_Lists-Unnamed_48
Caption: or High vs. Normal were combined as the DEGs for that brain region (see **Supplementary Table 1**)  Click here for additional data file

Genes (46): DCAF16, BRD4, CNR1, BCL11A, UQCRC2, CACNG4, LRG1, CLEC2B, CXCL14, TPD52, SHC3, NRN1, WDR97, TCP11L1, PCM1, MLIP, NOTCH2, ATP2A2, SRPK2, PHGDH, CFI, SUCLA2, PDE7A, SCFD2, TNFRSF18, SNX6, STX10, KLF9, PSD3, DDAH2, CDC50A, MTMR10, RUFY2, FGFR1OP2, CCSER1, KCNJ16, CRB2, TTC19, PPIC, GRIN2A, AGL, ABHD2, TOMM20, IPCEF1, PFKP, CPEB4
Column: Table_1.XLS-S1_2_AD_MS_AMPAD_Ref_Lists-Unnamed_49
Caption: or High vs. Normal were combined as the DEGs for that brain region (see **Supplementary Table 1**)  Click here for additional data file

Genes (46): CLCA4, COX11, RASA2, NDUFA10, YES1, PLOD2, GRM8, SYN2, CD200, OCRL, TMEM151B, PAPOLA, NGFR, AP3M2, FOXD2, GOLGA8A, DUSP6, CD74, ETNK1, OTUD5, CSRNP1, SSX2IP, NUP54, SETD1A, BRD9, GPRASP1, GNG3, SMO, FUS, GDA, DNAAF11, LONRF2, SPRED3, ECT2, KRAS, PIAS1, B2M, MDGA1, AKAP12, PREX1, KPNB1, MBD4, EGR1, EZR, NYNRIN, GFAP
Column: Table_1.XLS-S1_2_AD_MS_AMPAD_Ref_Lists-Unnamed_50
Caption: or High vs. Normal were combined as the DEGs for that brain region (see **Supplementary Table 1**)  Click here for additional data file

Genes (45): ZNF770, ZBTB16, PPP1R7, ZNF334, TMEM222, REPS2, VGF, IQGAP3, EIF2AK2, DNM3, USP40, CDS1, FZD3, GJB1, RABGGTA, SALL2, TCF7L2, KIF5C, NRN1, UBLCP1, LAMC1, PPM1E, CRH, ENO2, NFIC, ACSL3, ERC2, UHMK1, PREX1, NRXN2, ATP10D, DNAJC15, CRELD2, PKN2, UGT8, DNAH11, PPP1CC, CADM1, CES2, LIPG, DYNC2LI1, ETV1, TCEA2, GJA1, TJP1
Column: Table_1.XLS-S1_2_AD_MS_AMPAD_Ref_Lists-Unnamed_51
Caption: or High vs. Normal were combined as the DEGs for that brain region (see **Supplementary Table 1**)  Click here for additional data file

Genes (46): SCOC, GRIA2, TEAD2, EXTL2, ARHGAP42, TTC8, MDK, RPH3A, MYEF2, SLCO4A1, TPR, LYRM7, NDUFB5, TENM1, PALLD, SHANK2, CCDC102A, BCAP29, ZNF207, HIPK1, CYP4X1, TLR7, RBM3, PPIG, PPP1CC, MAP4K5, SLC25A40, SAMD4A, HERC1, TOMM20, NRIP1, SLC9A6, IL36R, ACTR8, JUND, SPTLC2, OTUD5, SLC52A3, LAPTM4B, TEAD1, SHISA7, LYRM9, RIMS3, CNNM3, LYPLA1, NFIA
Column: Table_1.XLS-S1_2_AD_MS_AMPAD_Ref_Lists-Unnamed_52
Caption: or High vs. Normal were combined as the DEGs for that brain region (see **Supplementary Table 1**)  Click here for additional data file

Genes (46): PTMA, PGM2L1, PFKP, NOD2, LIMCH1, SORCS3, NVL, ECHS1, ITPK1, ZNF334, LSM4, ANTXR2, C4A, GSK3B, NACC2, SUB1, RBFOX2, CD37, NDRG2, MCHR2, INTU, HIGD1B, CYP46A1, RECQL, PAFAH1B1, TGFBR3L, UNC5B, TNNI3K, VMA21, ATP9A, ARPC4, HSPA1A, THBS3, ITGB1BP1, CADPS, KPNA6, SH2D5, SANBR, GPER1, UCHL1, SNX27, ARL4C, NDUFB9, VCAN, VAMP1, SLCO4A1
Column: Table_1.XLS-S1_2_AD_MS_AMPAD_Ref_Lists-Unnamed_53
Caption: or High vs. Normal were combined as the DEGs for that brain region (see **Supplementary Table 1**)  Click here for additional data file

Genes (46): ECHDC1, PPDPF, RNF111, DLGAP1, IMMT, COX19, RC3H2, KLC1, EZR, PLXNB1, CCDC188, FNIP2, HEXIM1, RIMS1, BEX4, MED14, NTRK2, STAG2, SYDE1, SETD4, PFKP, TECTA, NBL1, SCFD2, CDC42EP4, BRD4, ADGRA3, CNKSR2, COL5A3, YME1L1, TUBB2A, SCOC, CD14, ARK2C, UBR4, TBX3, NDUFB5, KRAS, BEND5, ST3GAL3, SH3BP5, MEIS3, CALM3, POGK, CPNE3, PCBP2
Column: Table_1.XLS-S1_2_AD_MS_AMPAD_Ref_Lists-Unnamed_54
Caption: or High vs. Normal were combined as the DEGs for that brain region (see **Supplementary Table 1**)  Click here for additional data file

Genes (46): PMS2, PCCB, SST, RTF1, ZCCHC24, GNA12, CHD9, KCNAB3, KRAS, CHID1, CELF6, TRIL, MAP7D2, CHL1, ERC2, ZNG1E, ATPAF1, KCNE4, UHMK1, ANLN, CAMK2D, PCDH18, PTRHD1, TULP4, NRXN2, ABRACL, ARMCX3, IL17RB, EZR, LCN10, NRIP3, SESTD1, ATRX, RND3, GNB5, GPRASP1, PHYHIP, NFIC, ST6GALNAC2, LUC7L2, SECISBP2, COL26A1, GALR1, FCGR3A, RIMS3, APMAP
Column: Table_1.XLS-S1_2_AD_MS_AMPAD_Ref_Lists-Unnamed_55
Caption: or High vs. Normal were combined as the DEGs for that brain region (see **Supplementary Table 1**)  Click here for additional data file

Genes (44): MAGT1, NRIP3, SRRM2, ITGB5, ZDHHC23, RREB1, SAMD4A, NDRG3, MAPK8IP2, FGFR1OP2, NETO1, HIGD1B, RAMP1, UGCG, TTC21A, PROX1, GOLGA8B, MDH1, ARMCX5, PRKD3, TGFBR3L, GAD2, NFIC, PHYHD1, AGL, SLC39A12, ATF6, TAF1D, ATP1A3, ZNF169, OPTN, SPRED3, HS6ST2, RAB15, DBI, GPR4, ODC1, HIP1, SNCA, UBE2H, PCYOX1L, NPTXR, ECT2, GSTA4
Column: Table_1.XLS-S1_2_AD_MS_AMPAD_Ref_Lists-Unnamed_56
Caption: or High vs. Normal were combined as the DEGs for that brain region (see **Supplementary Table 1**)  Click here for additional data file

Genes (44): FOLR1, SUPT7L, MAPK9, SH3GL2, RBFOX2, VSIG10, AP3M2, UBLCP1, CCAR1, ACACB, SCFD2, SPICE1, NDUFB8, GAS7, BDNF, ATF6, BRD4, RUNX1T1, GEM, PCSK2, SLC9A9, DIRAS1, HAP1, AK4, SAMD4A, ANTXR1, SLC26A4, NPY2R, SCN5A, ITPK1, CLASRP, BMPR1A, CCDC136, PTCD3, RIN1, DDIT4L, SERPINE1, RPH3A, MTMR12, C1QTNF5, PAPOLA, SSBP1, KCNF1, C1QA
Column: Table_1.XLS-S1_2_AD_MS_AMPAD_Ref_Lists-Unnamed_57
Caption: or High vs. Normal were combined as the DEGs for that brain region (see **Supplementary Table 1**)  Click here for additional data file

Genes (44): UHMK1, AHNAK, USP5, CEBPZ, A4GALT, DUT, CDK2AP1, DDHD1, ZNF358, LIPH, POLK, GJD2, GPRASP1, DCAF8, ADCY1, DNAJB14, ENC1, APBB3, ZNF318, TTC14, KCNC2, FGF14, FHL5, ARL4C, KIF13B, TMEM107, PAK1, POGK, CPNE3, DNAJC15, CPNE4, MORF4L1, ITPK1, ATP6V0A1, C1QC, PCYOX1L, ARHGEF4, SV2B, NAPA, MDK, SYP, PLK2, NES, UBTD1
Column: Table_1.XLS-S1_2_AD_MS_AMPAD_Ref_Lists-Unnamed_58
Caption: or High vs. Normal were combined as the DEGs for that brain region (see **Supplementary Table 1**)  Click here for additional data file

Genes (45): CPLX1, GNAS, DHRS12, POGK, ZNF233, EIF4G3, ODC1, HSPA2, ATXN10, DNAJB6, NPTX2, PFKP, ZBBX, PAIP2B, CLU, SELPLG, TAOK1, CASD1, MAP3K9, STMN2, TMT1B, AIFM3, RPS27, NUAK1, PRKAR1B, PRCP, GRIA2, GPR61, GALNT11, ADAM33, VAMP1, SALL1, FBN3, TMBIM4, NALCN, FBLN7, LMLN, SNX9, ANLN, SLC35A1, CPNE4, PRR13, IL15RA, NOP56, PHACTR2
Column: Table_1.XLS-S1_2_AD_MS_AMPAD_Ref_Lists-Unnamed_59
Caption: or High vs. Normal were combined as the DEGs for that brain region (see **Supplementary Table 1**)  Click here for additional data file

Genes (45): GLIS3, SOCS3, MBNL2, ITGB1BP1, GPRASP1, LRRC4B, CAPRIN2, NIT1, VAMP1, YWHAG, ZFP36L1, GABBR2, VMA21, ELK1, SLC1A4, PRMT8, TCERG1L, TMEM135, FAM169A, RALY, DLL4, KPNA6, DPY19L2, ZRANB3, GDA, ANLN, ITGB5, DBI, UBLCP1, SARNP, PSD3, ADTRP, PLEKHH1, ZNF138, SCAI, PDGFA, DDIT4L, RDX, LYRM1, FAM171A1, LYNX1, AKAP9, DLX1, TJP2, SRD5A3
Column: Table_1.XLS-S1_2_AD_MS_AMPAD_Ref_Lists-Unnamed_60
Caption: or High vs. Normal were combined as the DEGs for that brain region (see **Supplementary Table 1**)  Click here for additional data file

Genes (44): MT1F, RPH3A, KCNB1, UPF2, STOML1, MEIS3, HSPA12A, MDK, AGAP6, DNM1, PIGL, MATN3, DBI, RNF6, CCBE1, CMTM3, HR, ZDBF2, STMN3, NDRG4, TMTC2, ENO2, TGFBR3, MANBAL, CAPN2, PTGS2, WNK1, ECHDC1, CLASRP, CD84, DDHD2, ZBTB38, DUSP28, TMEM106B, MAPRE3, ANAPC1, SLC44A1, NPC1L1, GIGYF2, LCAT, PSAT1, SFT2D1, EFNA5, ANXA6
Column: Table_1.XLS-S1_2_AD_MS_AMPAD_Ref_Lists-Unnamed_61
Caption: or High vs. Normal were combined as the DEGs for that brain region (see **Supplementary Table 1**)  Click here for additional data file

Genes (44): TRPA1, DLGAP4, RICTOR, CELF6, EBF4, CLASRP, DDR2, PRUNE2, EID2B, TTC19, QDPR, HIPK1, MTF2, SLC5A3, LSMEM1, NTRK2, ARIH2, LDB2, XKR4, NRSN1, RCBTB1, METTL14, GPCPD1, SCN3B, KPNA3, FAM162A, CEP95, SYNE3, NALCN, BEX4, ZDHHC23, SKP1, IRF2BPL, TP53BP1, NDUFB1, IGFN1, FCGR3B, FCGR2A, ATP2B3, TRAP1, KIF13B, MAP7D2, NFKBIA, ARMCX3
Column: Table_1.XLS-S1_2_AD_MS_AMPAD_Ref_Lists-Unnamed_62
Caption: or High vs. Normal were combined as the DEGs for that brain region (see **Supplementary Table 1**)  Click here for additional data file

Genes (44): OPTN, MET, C4A, ZNF334, ADGRB1, DYNC1LI1, MRAP2, CENATAC, ATMIN, ARK2C, FAM167B, TGFBR2, ERLEC1, CATSPERG, KCNF1, WSB1, RBM38, TMLHE, PTH2R, FRMPD2, JMJD1C, FAM81A, YY1, VMA21, TMEM98, PNMA6A, KIF2A, PLOD2, KIF13B, TRABD2A, PSMD7, HSPA2, EIF3A, SRD5A1, ATP6V0E1, TTC3, FCGRT, CCDC102A, SIDT1, FSTL1, AZGP1, NRIP1, ITGB1BP1, RCAN2
Column: Table_1.XLS-S1_2_AD_MS_AMPAD_Ref_Lists-Unnamed_63
Caption: or High vs. Normal were combined as the DEGs for that brain region (see **Supplementary Table 1**)  Click here for additional data file

Genes (42): PEG3, COL27A1, CAMTA1, HSPA2, KTN1, CITED2, APLN, MEIS3, TUBB3, MTMR12, SLC22A25, TMEM106B, MDK, ECM2, UNC13A, TSPAN7, MAPRE3, GABRA2, CENATAC, TRIM32, CR1, PAK1, COPB2, GABRA4, REPS2, DDIT4, SNX27, PDCD4, MRAS, RIMS1, GOLGA8B, SLC35B2, ARL4D, HSPB8, RAB40C, MAF1, ANKS1B, PYM1, AK1, RAB2A, ITPKB, C4B
Column: Table_1.XLS-S1_2_AD_MS_AMPAD_Ref_Lists-Unnamed_64
Caption: or High vs. Normal were combined as the DEGs for that brain region (see **Supplementary Table 1**)  Click here for additional data file

Genes (43): IMPDH1, UNC5B, AGL, HIPK2, CELF6, FANCA, BRD2, CBX5, GSTO1, AHNAK, ATN1, AP4B1, SLC25A40, TNFRSF11B, SEC24C, DDIT4L, GALNT11, APLN, DMXL2, ANO6, DDIT4, NDUFB5, LRTM2, ARMC1, NCKAP1, EID2B, FAM171A1, BNIP3L, FGFRL1, PLEKHO1, NPTXR, GIT1, FAM131A, USP54, FCGBP, TRIM5, CDK6, ATAD5, GARIN5A, LRP2BP, GFRA2, GPI, PLK2
Column: Table_1.XLS-S1_2_AD_MS_AMPAD_Ref_Lists-Unnamed_65
Caption: or High vs. Normal were combined as the DEGs for that brain region (see **Supplementary Table 1**)  Click here for additional data file

Genes (42): STARD10, TRIM9, USP25, DOCK5, TAC1, CA2, EIF3M, CD163, FARSB, GPN3, CNN3, TMT1B, RET, SLC25A26, COX6A1, EIF2S1, SWAP70, MCCC2, UNC5A, DDX17, ARC, PPP2R2C, TTC19, TTL, ANGEL2, ADAT2, SDF2L1, PLEKHM2, NKTR, CASD1, ZDHHC23, C3, EXOC5, RHEBL1, CCDC85C, SEZ6L2, FAM171A1, CHI3L2, PCDHA1, DUSP28, NFIA, SPAG9
Column: Table_1.XLS-S1_2_AD_MS_AMPAD_Ref_Lists-Unnamed_66
Caption: or High vs. Normal were combined as the DEGs for that brain region (see **Supplementary Table 1**)  Click here for additional data file

Genes (43): PPIG, PCP4, CMTM3, EIF3M, DNM1, GPSM3, PTPN3, MYO19, HIC1, ZNF107, RCAN2, PRELP, SLC1A4, SF3B1, SYNJ1, PDE4DIP, ASAH2B, PCDHA10, CD180, COL8A1, PTP4A2, FBXO15, ATP8A2, SLC41A1, CREBZF, VPS8, SLC25A18, SMAD4, GABRA4, SGTB, LPAR1, LINGO1, PLEKHM2, TRABD, PGM2L1, PLD3, RGS11, KCNF1, FANCC, SGPP1, PRMT8, TAF1D, TOX4
Column: Table_1.XLS-S1_2_AD_MS_AMPAD_Ref_Lists-Unnamed_67
Caption: or High vs. Normal were combined as the DEGs for that brain region (see **Supplementary Table 1**)  Click here for additional data file

Genes (43): CAMK1D, YAP1, EID2B, PIK3CB, NECAB1, CMTM3, CALY, RSF1, HSPA1B, KRT222, PCDHA11, STAT1, DCBLD1, TMEM163, CAPN3, CRYM, PDYN, JUND, CD4, TRIM23, TIGD1, HSPA13, PCMT1, SLC4A2, ATP6V1F, LAMP2, ZNF418, MAFB, SYT1, RNF6, TRAPPC4, CACNB4, TCEAL8, PMS1, PAK1, S100A6, QDPR, TSNAX, KIAA0513, MRAS, SLC25A26, ADAT3, B3GAT2
Column: Table_1.XLS-S1_2_AD_MS_AMPAD_Ref_Lists-Unnamed_68
Caption: or High vs. Normal were combined as the DEGs for that brain region (see **Supplementary Table 1**)  Click here for additional data file

Genes (41): SPRED3, KDM1A, CCHCR1, BEND6, PCDHA12, SLC17A6, SOWAHB, QDPR, ATP6V1E1, PLCL2, NEFL, SRD5A1, INMT, TMEM47, GALNT11, SAMSN1, GPM6B, MAPK4, FNDC5, PRPF4, MFAP3, PSMD8, ITPKB, PCDHA1, CDH19, LNPEP, BRD10, MYEF2, PIP4K2C, KCNF1, NHSL1, AVL9, RCBTB1, MYOT, GAD2, PLAG1, CHRNB2, RASAL2, YWHAH, PGRMC1, VCAN
Column: Table_1.XLS-S1_2_AD_MS_AMPAD_Ref_Lists-Unnamed_69
Caption: or High vs. Normal were combined as the DEGs for that brain region (see **Supplementary Table 1**)  Click here for additional data file

Genes (43): ARL4D, ATMIN, PCDHA13, NCDN, CXCR4, NAT16, TRIM8, RGS2, TRIM47, CACNB4, SIGLEC8, SGTB, KCTD17, NDUFA7, EIF5A2, PTTG1IP, GLG1, MEGF10, RPA1, PCDHA10, ANKRD9, PGAP2, KEAP1, STAT4, KIF2A, ELAVL2, RNPC3, GIT1, CDT1, TMT1B, CHML, GUK1, CHURC1, REEP5, ALG6, PBX3, RBM38, ANKRD12, SRD5A3, KIF5C, TUBA4A, CCDC69, LAPTM4B
Column: Table_1.XLS-S1_2_AD_MS_AMPAD_Ref_Lists-Unnamed_70
Caption: or High vs. Normal were combined as the DEGs for that brain region (see **Supplementary Table 1**)  Click here for additional data file

Genes (43): LRP10, IMMT, RAB4A, DUSP28, ENTPD4, SHC3, ITPR2, FAM162A, RNPC3, ABCC12, LILRA4, NDUFA9, DYNC2LI1, KLHDC10, GABRA2, PDP1, STON1, PCDHA2, OSBPL11, ACTR8, PCDHA11, ITPKB, PDE7A, MKRN1, NUDT11, ASPHD1, NAP1L5, RRAD, CPNE4, KIF1A, PMP22, SLC25A18, SREK1, OAS1, TUBB4B, ATRX, TOMM20, PCDHGC5, AKAP9, SMIM10L2A, GARIN5A, ALDH1A3, MARCKS
Column: Table_1.XLS-S1_2_AD_MS_AMPAD_Ref_Lists-Unnamed_71
Caption: or High vs. Normal were combined as the DEGs for that brain region (see **Supplementary Table 1**)  Click here for additional data file

Genes (42): TMED4, DMXL2, SLC2A11, RBFOX1, INTS8, GSTA4, TOX4, PRPF18, ATP6V1D, MCFD2, MCM3AP, XKR8, GIT1, IFT27, IP6K3, PCDHA12, STXBP5L, HAGH, LRP11, FOXF1, COX11, TMEM175, CHD9, S100A4, PPP2R2B, NRIP3, DNAJC4, ADRA1A, IDS, PIK3CG, TMEM87A, CAPS, MRAS, WEE1, BBS7, MYEF2, PCDHA3, PPP2R2C, LRIG1, SF3B1, ASMTL, NECAB1
Column: Table_1.XLS-S1_2_AD_MS_AMPAD_Ref_Lists-Unnamed_72
Caption: or High vs. Normal were combined as the DEGs for that brain region (see **Supplementary Table 1**)  Click here for additional data file

Genes (43): UBXN11, CYP2E1, SMTN, ETNK1, FUT9, SASH1, SNAP25, BEX1, CD200, EID2B, CYSTM1, PCDHA13, ZBTB38, DNAJB11, VSNL1, TGFB1, NEFH, ID3, RORB, ZSWIM6, SCG5, ZHX1, RHOQ, KLF9, CCDC85C, MTM1, COQ3, CGREF1, PRKCE, ETV1, CIAPIN1, GHITM, CDIPT, EIF3M, PPIH, TLR2, NDUFV1, SERINC3, MYOT, PCDHA4, SCAI, AMPD2, AASDHPPT
Column: Table_1.XLS-S1_2_AD_MS_AMPAD_Ref_Lists-Unnamed_73
Caption: or High vs. Normal were combined as the DEGs for that brain region (see **Supplementary Table 1**)  Click here for additional data file

Genes (43): TUBB2A, TNFRSF12A, PCDHA5, FAM107A, TMEM223, ABR, TNPO1, TRIM8, GTF3C4, NUPR1, SHANK2, VAX1, EPHA4, ANO6, PCDHA2, TULP4, PRPF38B, CREG1, UBE2QL1, RAB27B, ANKFY1, GPR158, ARHGAP29, SPICE1, SLC25A18, PLEKHB2, MYT1L, TTC39B, CENPB, DNAJC18, SRD5A1, SGTB, FMNL2, LYRM7, ADTRP, PKN3, SLC25A26, SCRIB, PPFIA2, DPP4, ADPGK, SMIM10L1, MIX23
Column: Table_1.XLS-S1_2_AD_MS_AMPAD_Ref_Lists-Unnamed_74
Caption: or High vs. Normal were combined as the DEGs for that brain region (see **Supplementary Table 1**)  Click here for additional data file

Genes (43): PNMA2, DIABLO, EDA2R, TRIM8, ARL4D, NFKBIA, GABRA2, LGMN, SLC25A30, ZNF704, NT5M, PRKCE, TYW2, EFCAB14, TRIM37, INSM2, TGFB3, BCL6B, PLEKHB2, SFRP2, ELP2, LONRF2, AP2A2, MRAS, TCEAL8, FNDC5, OAZ2, LIAS, PCDHA3, RAPGEF6, PCDHA6, SLC44A1, AMPH, ARRDC4, PPM1L, KCNQ2, SMIM43, SNX9, TWF1, PPP2R5C, ARL4C, CPM, ZNF841
Column: Table_1.XLS-S1_2_AD_MS_AMPAD_Ref_Lists-Unnamed_75
Caption: or High vs. Normal were combined as the DEGs for that brain region (see **Supplementary Table 1**)  Click here for additional data file

Genes (42): ZC3H15, PCDHA4, PCDHA7, KCNE4, GNG12, KLC1, SCRIB, ZNF233, ATAD5, EIF3F, MID1IP1, RHEBL1, NPFF, ARL5A, UBE2N, CHP1, LDHA, KLHDC3, AMY1A, CCKBR, KIF1A, BASP1, MYOT, INPP5F, HGSNAT, MRPL36, SLC1A2, SH2D5, ARRDC2, NSMAF, PLOD2, MGA, LAMP1, FUBP1, ST8SIA3, MT2A, WAC, NDUFA5, ZMAT3, CCDC160, CBFA2T2, PCDHA1
Column: Table_1.XLS-S1_2_AD_MS_AMPAD_Ref_Lists-Unnamed_76
Caption: or High vs. Normal were combined as the DEGs for that brain region (see **Supplementary Table 1**)  Click here for additional data file

Genes (41): CHTOP, PCDHA5, PLTP, RGL3, CALHM1, KCNAB1, ELK4, ATPAF1, FEZ2, PCDHB2, APMAP, CAMK2G, APBB1IP, ALCAM, KIF5A, HSPBAP1, MAPK9, MAML2, SOS1, PKN2, SPN, PCDHA10, ICAM1, GARNL3, ADAM22, BCKDK, AMY1B, PCDHA8, FGR, TRIM8, GARIN5A, STAT4, RGS1, UBXN4, HTR3B, PADI2, MSH2, EGLN1, ZNF318, CES2, NDRG3
Column: Table_1.XLS-S1_2_AD_MS_AMPAD_Ref_Lists-Unnamed_77
Caption: or High vs. Normal were combined as the DEGs for that brain region (see **Supplementary Table 1**)  Click here for additional data file

Genes (42): GAREM2, SELENOP, RAP2A, CCR5, CLCN3, HS6ST2, TGFB3, SLC38A7, ZBTB18, FLT3, MUC1, STXBP1, CINP, S100A4, ZNF92, TMEM14B, HR, SLC25A16, PLXNB1, AMY1C, PCDHA9, SCN3B, PLXNB2, ORAI2, FARSB, GPRASP2, SMIM10L1, PCDHA11, GATB, ENAH, INA, CFI, INSM2, AP2A1, INPP5B, ACSL3, MED13, SNX33, GATAD1, EXOSC6, PCDHA6, LHFPL2
Column: Table_1.XLS-S1_2_AD_MS_AMPAD_Ref_Lists-Unnamed_78
Caption: or High vs. Normal were combined as the DEGs for that brain region (see **Supplementary Table 1**)  Click here for additional data file

Genes (40): WDR75, NAA25, KIF1A, ADGRA3, MMRN1, PCDHA7, SOWAHB, TMX1, PCDHA12, RAB18, TATDN3, AMY2A, LMBRD2, HDAC9, HIPK1, POLR2B, ZNF483, PPP4R1, CD200, GABPB1, KLF9, PCDHAC1, C3AR1, TTC7B, PCDHA1, CAMK2N1, SLC39A10, DNAJC18, CD44, CCDC136, ENC1, MAPK9, SMTN, SPG7, IFT27, FIZ1, OTOS, ATG12, ARHGAP42, KCNQ5
Column: Table_1.XLS-S1_2_AD_MS_AMPAD_Ref_Lists-Unnamed_79
Caption: or High vs. Normal were combined as the DEGs for that brain region (see **Supplementary Table 1**)  Click here for additional data file

Genes (41): PCDHA10, LYRM1, FLNA, HPRT1, CPM, SH2D5, DNAJC19, DEK, PLPP1, IRF2BP2, CDIPT, KTN1, MT2A, SLC6A17, PCDHA8, FAM13A, PLEKHA1, SRGN, HDGF, SYK, MORF4L1, CDKN2D, MBD4, NDFIP1, PCDHA13, TARBP1, SGK3, DPP6, JAKMIP1, NMNAT2, DGKE, MEF2C, AMY2B, SYP, PCDHAC2, ADCYAP1R1, MS4A6A, ACP7, MAT2A, CLEC1A, KIF5A
Column: Table_1.XLS-S1_2_AD_MS_AMPAD_Ref_Lists-Unnamed_80
Caption: or High vs. Normal were combined as the DEGs for that brain region (see **Supplementary Table 1**)  Click here for additional data file

Genes (40): BMPR2, NEBL, PPP1R2, SAMD9, DIRAS2, PFN2, CNTN3, ATP6V1D, GNAS, TNPO1, RC3H1, MLIP, RNFT1, LEF1, SNRNP35, PARD3, LPCAT4, COL25A1, SLC16A3, MID1IP1, PSAP, BPTF, PTPN3, MYH7B, NRXN3, KIF5C, SLC17A8, NUP210L, CBX5, CPNE2, ABCA6, S100A4, FZD3, PCDHA9, TRABD2A, TERF2IP, PLAGL1, PCDHA11, PCDHA2, DTNA
Column: Table_1.XLS-S1_2_AD_MS_AMPAD_Ref_Lists-Unnamed_81
Caption: or High vs. Normal were combined as the DEGs for that brain region (see **Supplementary Table 1**)  Click here for additional data file

Genes (41): PCDHA12, TRIM37, NEDD4, LSP1, GSTA4, CACNG3, TNPO1, MAP4K3, CDK19, MCM3AP, IFT27, IQGAP1, SAP25, SNAP91, REEP3, TSPAN3, SLC25A26, SOX13, RNF6, HIPK2, CHRM3, CSTF2, RBMS2, MYEF2, CBY1, SMTN, DNAL4, PCDHAC1, TAOK1, ZBTB44, IL13RA1, SNX33, PCDHA3, NPTX1, VAMP1, KCNS2, APBB3, KCTD13, KRAS, G3BP2, SV2B
Column: Table_1.XLS-S1_2_AD_MS_AMPAD_Ref_Lists-Unnamed_82
Caption: or High vs. Normal were combined as the DEGs for that brain region (see **Supplementary Table 1**)  Click here for additional data file

Paper: PMC8675870 (part 5 of 8)
